Paper: PMC7457146
Gene lists read by software from the paper's tables and supplementary files (Rummagene). Names were converted to human gene symbols, whatever the organism studied; row order is not kept.

Column: v1.xml-Table_2-Enzymes
Genes (11): HDAC5 HDAC1 HDAC8 HDAC6 HDAC2 HDAC3 HDAC9 HDAC11 HDAC10 HDAC7 HDAC4
